Paper: PMC5127166
Source: Rummagene, which extracts columns of genes from supplementary tables. Genes are given as human symbols even where the study used another organism, and not in the table's order.

Column: v1.xml-Table_1-Entrez_ID
Genes (17): IL20RB, OLR1, COLEC12, CFH, HAMP, TFF3, PRDX5, TICAM1, CLEC5A, MIF, CXCR4, PDPN, BDKRB2, GNG7, CCL26, ADORA3, CYP4F11
